Source: Rummagene, which extracts columns of genes from supplementary tables. Genes are given as human symbols even where the study used another organism, and not in the table's order.

Genes (14): HRAS, MTDH, PAG1, PALM, PLSCR1, PLSCR4, PRCD, RALB, RDH8, RHOD, SNAP23, STMN3, STX8, SYT2
Column: BioProtoc-13-08-4654.nxml--Symbol
Caption: analyses. To validate the protocol, we show the list of previously known palmitoylated proteins (**Table 1**)  Known palmitoylated proteins captured by Acyl-RAC. A list of retinal palmitoylated proteins detected in the +HA fraction by LC-MS/MS that were compared with published literature to confirm the palmitoylation statusPRCDRhoRDH8ANK-2/ANK-BSTX8V-ATPaseFlot-1SYT2PALMSNAP23AEG-1STMN3PLSCR1HRASXRP2TfR1RALBPAG1PLSCR4LIMP2

Paper: PMC10127047
